Paper: PMC5008321
Gene lists read by software from the paper's tables and supplementary files (Rummagene). Names were converted to human gene symbols, whatever the organism studied; row order is not kept.

Column: oncotarget-07-21763.nxml--Gene
Caption: according to the protocol of the manufacturers. For details of all antibodies see Table **4**  Antibodies used for immunohistochemistryCCND1CDK4c-MYCCTLA-4CTNNB1EGFREPCAMERBB2IMP3INI-1KITMKI67MDM2METp40TP53PD-L1SOX2
Genes (17): BRAF CDK4 CDKN2A GNA11 GNAQ HRAS IDH1 KIT KNSTRN KRAS NRAS OXA1L PDGFRA PIK3CA PTEN RAC1 TP53

Column: oncotarget-07-21763.nxml--Antibody_specificity
Genes (16): CCND1 CD274 CDK4 CTLA4 CTNNB1 EGFR EPCAM ERBB2 IMP3 KIT MDM2 MET MKI67 SMARCB1 SOX2 TP53
